Paper: PMC5762508
Source: Rummagene, which extracts columns of genes from supplementary tables. Genes are given as human symbols even where the study used another organism, and not in the table's order.

Column: oncotarget-08-112258.nxml--Gene
Caption: in the tested genes, as classified by the ACMG guidelines, are listed in Table **2**  List of pathogenic germline variants in tested genes and clinicopathological features of patients with OCBRCA1BRCA 1BRCA2MLH1MSH2MSH6PMS2RAD51DATMFANCCGABRA6MRE11A
Genes (11): ATM, BRCA1, BRCA2, FANCC, GABRA6, MLH1, MRE11, MSH2, MSH6, PMS2, RAD51D
